Gene lists read by software from the paper's tables and supplementary files (Rummagene). Names were converted to human gene symbols, whatever the organism studied; row order is not kept.

Genes (6): HDAC1, NPPB, HDAC2, HDAC3, TNNI3, NPPA
Column: mmc1.docx-0-Gene

Paper: PMC11699727
